Paper: PMC11466592
Gene lists read by software from the paper's tables and supplementary files (Rummagene). Names were converted to human gene symbols, whatever the organism studied; row order is not kept.

Column: mmc1.xlsx-Sheet1-Supplementary_Table_1_Information_of_46_candidate_genes_found_in_the_COM_model
Genes (42): PGC, CBX7, NFKBID, TAT, KLRB1, ESX1, FUT2, RASGEF1C, RBM5, LY6G5C, VRK3, DDX41, C1orf105, OPALIN, HEXD, NPHP4, CCDC125, COX6B2, TTC27, VN1R4, SHPK, TTC21A, APOD, KLHL21, PLIN5, CD99, H3C11, PF4V1, KNDC1, LRRC56, BSDC1, ACTR2, SUMO2, SYT3, IQCB1, RHCG, SALL1, ARMC5, SLC25A46, TUBE1, NBPF1, ZBTB48
